Paper: PMC10334507
Source: Rummagene, which extracts columns of genes from supplementary tables. Genes are given as human symbols even where the study used another organism, and not in the table's order.

Column: 13000_2023_Article_1363.pdf-2-Gene
Genes (8): RRAS2 ARID1A HLA-A B2M TP53 KDM6A KCNJ2 PIK3CA
